Source: Rummagene, which extracts columns of genes from supplementary tables. Genes are given as human symbols even where the study used another organism, and not in the table's order.

Genes (128): ADRA1B AKT1 ALYREF ANAPC11 APC ASPH ATP1A2 ATP6V1F BDKRB1 BDKRB2 BOK BRAF CAB39L CACNB3 CACNG3 CACNG7 CALY CAMK1 CAMK2A CAMK2B CARS1 CBY1 CCND1 CCND3 CHRM1 COL4A1 COL9A3 CPEB2 CREB3L1 CRKL CSF1R CSNK1D CTSD CTSZ CXCL8 DDIT4 DEPTOR DLG3 DUSP6 EBAG9 EEF2K EFNA3 EIF4B EIF4E2 ENO2 EREG F2R FASN FLT1 FLT3 FOXG1 FOXO1 FZD4 GABBR2 GABRD GNAL GNB2 GRIN1 GSK3B HK1 HSPA2 IGF1R IRS1 KAT2A LAMTOR5 LDLRAD3 MAP2K1 MAP2K2 MAP2K6 MAP4K2 MCL1 MCOLN1 MDM2 MECOM NCOA2 NF1 NFATC3 OSM PDE1B PDE2A PIK3CB PORCN PPP1R1B PPP2CB PPP2R1B PPP2R5B PPP2R5D PPP3CB PRKAB2 PRKCB PRKCG PRKCI PTPN5 RAB14 RAC1 RAC3 RANGAP1 RAP1B RASA1 RCAN1 RELA RET RGMA RUVBL1 SAV1 SEH1L SENP2 SEPTIN4 SFRP2 SLC25A6 SMC1A SOCS4 SRF SSTR2 TAB2 TACR3 TAOK2 TNC TNFRSF1A TPH2 TTK VEGFA VHL WNT3A WNT7A YWHAH YWHAQ YWHAZ
Column: 41598_2024_79140_MOESM9_ESM.xlsx-150_genes-Table_S9_The_information_of_PPI_regulation_networks

Genes (100): ADRA1B ALYREF ANAPC11 APC BDKRB2 BOK BRAF CAB39L CACNB3 CACNG3 CACNG7 CAMK2A CAMK2B CBY1 CCND1 CCND3 CRKL CSF1R CSNK1D CTSD CTSZ CXCL8 DDIT4 DLG3 DUSP6 EEF2K EFNA3 EIF4B ENO2 EREG F2R FASN FLT1 FLT3 FOXG1 FOXO1 FZD4 GABBR2 GABRD GNAL GNB2 GRIN1 GSK3B HSPA2 IGF1R IRS1 KAT2A LDLRAD3 MAP2K1 MAP2K2 MAP2K6 MAP4K2 MCL1 MCOLN1 MDM2 NCOA2 NF1 NFATC3 PDE1B PDE2A PIK3CB PORCN PPP1R1B PPP2CB PPP2R1B PPP2R5B PPP2R5D PPP3CB PRKAB2 PRKCB PRKCG PRKCI PTPN5 RAC1 RAC3 RANGAP1 RAP1B RASA1 RCAN1 RELA RET RUVBL1 SAV1 SENP2 SFRP2 SOCS4 SRF TAB2 TACR3 TAOK2 TNC TNFRSF1A TPH2 TTK VEGFA WNT3A WNT7A YWHAH YWHAQ YWHAZ
Column: 41598_2024_79140_MOESM9_ESM.xlsx-string_interactions-node1; 41598_2024_79140_MOESM9_ESM.xlsx-string_interactions-node2; 41598_2024_79140_MOESM9_ESM.xlsx-default_node-name; 41598_2024_79140_MOESM9_ESM.xlsx-default_node-shared_name

Paper: PMC11561102
